Paper: PMC13788804
Gene lists read by software from the paper's tables and supplementary files (Rummagene). Names were converted to human gene symbols, whatever the organism studied; row order is not kept.

Column: v1.xml-Table_2-Gene_s
Genes (22): PKP2, DNAJC19, MYL3, RRAS, LMNA, MYH7, TTN, TNNT2, PLN, MTO1, RBM20, TNNI3, DMD, ALPK3, DES, NEXN, A2ML1, FLNC, BAG3, GAA, LDB3, RYR2
